Paper: PMC12558944
Source: Rummagene, which extracts columns of genes from supplementary tables. Genes are given as human symbols even where the study used another organism, and not in the table's order.

Column: fimmu-16-1668630.nxml-Table_1-Gene
Genes (5): ADH4, CYP2E1, HSP90AB1, RFC2, YWHAZ
